Paper: PMC11556279
Gene lists read by software from the paper's tables and supplementary files (Rummagene). Names were converted to human gene symbols, whatever the organism studied; row order is not kept.

Column: KADI_13_2423723.nxml-Table_1-MCC; KADI_13_2423723.nxml-Table_1-MNC
Genes (6): VSIG4 CCL18 FPR3 C1QC MS4A4A MS4A6A

Column: KADI_13_2423723.nxml-Table_1-Degree; KADI_13_2423723.nxml-Table_1-EPC; KADI_13_2423723.nxml-Table_1-Closeness
Genes (6): VSIG4 CCL2 C1QC CCL18 MS4A4A FPR3

Column: KADI_13_2423723.nxml-Table_1-DMNC
Genes (6): CCL21 MS4A6A MS4A4A CCL18 FPR3 VSIG4

Column: KADI_13_2423723.nxml-Table_1-BottleNeck
Genes (6): CCL18 MMP7 VSIG4 SFRP4 MS4A6A CCL2

Column: KADI_13_2423723.nxml-Table_1-Radiality
Genes (6): VSIG4 C1QC MMP7 MS4A4A CCL2 CCL18
